Paper: PMC12513502 (part 2 of 3)
Source: Rummagene, which extracts columns of genes from supplementary tables. Genes are given as human symbols even where the study used another organism, and not in the table's order.

Column: jciinsight-10-178595-s251.xlsx-Supplementary_Table_S10C-Supplementary_Table_S10C_Unique_DEGs_in_PPI-UR_EoE_at_diagnosis
Genes (2089): A2ML1, AADACL2, ABCA13, ABCA3, ABCA6, ABCC1, ABCC4, ABCD2, ABCE1, ABCG1, ABCG8, ABHD1, ABHD10, ABHD12, ABHD13, ABHD6, ABI3BP, ABLIM1, ABO, ABRACL, ACADVL, ACAP3, ACER1, ACMSD, ACOT11, ACOT7, ACOT9, ACOX2, ACP1, ACP3, ACP7, ACR, ACSBG2, ACSL6, ACSS1, ACSS3, ACTR6, ACY3, ADA, ADAMTS12, ADAMTS16, ADAMTS18, ADAMTSL1, ADCYAP1, ADCYAP1R1, ADGB, ADGRD2, ADGRF3, ADGRG2, ADGRL3, ADH4, ADH5, ADIPOR2, ADORA1, ADORA2B, ADRA2C, ADSS1, AFDN, AFG2A, AGAP5, AGAP6, AGFG2, AGMAT, AGPAT5, AGPS, AHCY, AHNAK2, AIFM2, AKR7A3, ALDH1A1, ALDH1A2, ALDH1L1, ALDH3A1, ALDH3B1, ALG1, ALG10, ALG6, ALKBH7, ALOX5AP, ALOXE3, ALPK3, AMACR, AMD1, AMDHD2, AMER1, AMFR, AMHR2, AMTN, ANAPC1, ANG, ANGPT4, ANGPTL6, ANGPTL8, ANKH, ANKRD13D, ANKRD18A, ANKRD24, ANKRD45, ANKRD53, ANKRD62, ANO4, ANP32E, ANXA11, ANXA4, ANXA6, AOC3, AP5M1, APBA1, APBB3, APCDD1, APLP1, APOBEC2, APOBEC3B, APOBEC3D, APOBEC3G, APOC1, APOE, AQP10, AQP2, ARC, ARG1, ARHGAP10, ARHGAP11A, ARHGAP15, ARHGAP17, ARHGAP18, ARHGAP31, ARHGAP39, ARHGEF10L, ARHGEF26, ARK2C, ARK2N, ARL13A, ARL14, ARL2, ARL6IP1, ARL6IP6, ARMC1, ARMC3, ARMC9, ARMCX4, ARMH1, ARRDC1, ARSB, ARSG, ASB12, ASB2, ASCC2, ASCC3, ASIC3, ASPA, ASPM, ASPN, ASPNAT, ASRGL1, ATAD1, ATAD2, ATG4C, ATOSA, ATP5F1C, ATP5MC3, ATP5MGL, ATP6V0A4, ATP8B4, AUH, AUNIP, AURKA, AVIL, AZGP1, B4GALNT1, B4GALNT2, B4GALT5, BAIAP2L1, BARX2, BATF2, BATF3, BBOX1, BBS12, BCAP29, BCAR3, BCL2A1, BCL2L12, BHLHA15, BHLHE22, BID, BIRC5, BLACAT1, BMP10, BOLA3, BORA, BPGM, BRCA1, BRINP3, BRIP1, BSG, BTBD16, BTBD18, BTG3, BTN3A2, BTN3A3, BUB1, BUB1B, BUB1B-PAK6, C10orf105, C11orf91, C12orf60, C15orf62, C17orf78, C18orf54, C19orf38, C19orf67, C19orf73, C1QL3, C1QTNF4, C1R, C1S, C1orf116, C1orf159, C1orf21, C1orf216, C1orf53, C20orf144, C21orf58, C21orf91, C22orf23, C2orf69, C2orf92, C4A, C4B, C4orf46, C6orf132, C7orf57, C8orf48, C8orf58, C8orf82, C8orf88, CA1, CA12, CAB39L, CABYR, CACNA1C, CACNA1D, CACNA1G, CACNB3, CACYBP, CALD1, CALHM4, CALHM5, CALM2, CAMK1, CAMK2G, CAMK2N1, CANX, CAPN12, CAPN5, CAPRIN2, CAPS2, CAPZA3, CARD19, CARHSP1, CASKIN1, CASP1, CASR, CASS4, CATSPERH, CAV1, CBLN1, CBX3, CCDC107, CCDC141, CCDC15, CCDC154, CCDC157, CCDC24, CCDC25, CCDC60, CCDC74A, CCDC74B, CCDC78, CCDC89, CCL17, CCL19, CCNB1, CCNB2, CCNE2, CCNO, CCR8, CCT2, CCT6A, CCT8, CD1A, CD1B, CD1D, CD22, CD274, CD300A, CD36, CD38, CD3D, CD3G, CD52, CD53, CD5L, CD86, CDA, CDC20, CDC25A, CDC25C, CDC42SE2, CDC45, CDC6, CDC7, CDCA5, CDH12, CDH16, CDH20, CDH23, CDH6, CDHR3, CDHR5, CDK5, CDKL5, CDKN2D, CDKN3, CDT1, CENPA, CENPE, CENPF, CENPH, CENPI, CENPL, CENPM, CENPQ, CENPS, CENPT, CENPW, CEP19, CEP290, CEP55, CERS2, CES1, CES3, CFAP144, CFAP20DC, CFAP43, CFAP52, CFAP61, CFAP73, CFAP92, CFAP95, CFAP96, CFAP97, CGNL1, CGREF1, CHAC1, CHCHD3, CHEK1, CHGA, CHI3L2, CHMP4A, CHPF, CHRNA1, CHRNA3, CHRNA7, CHRNB4, CHST1, CHST11, CHUK, CIAO2A, CIDEA, CIMAP2, CIMIP2B, CIP2A, CISD1, CISD2, CITED2, CKAP2, CKAP2L, CLASRP, CLBA1, CLCN1, CLDN10, CLDN34, CLEC12A, CLEC5A, CLIC4, CLIP3, CLK2, CLK3, CLMP, CLN8, CLNS1A, CMC2, CMKLR2, CMSS1, CMTM5, CNFN, CNGB3, CNIH1, CNKSR2, CNKSR3, CNNM1, CNPPD1, CNST, CNTN1, CNTN5, COA6, COBL, COL21A1, COL28A1, COL5A1, COLQ, COMMD6, COPS4, COX17, COX18, COX20, COX6B2, COX6C, COX7A2L, COX7C, COXFA4, COXFA4L3, CPA4, CPLX1, CPNE5, CPPED1, CPS1, CRAT, CRCT1, CREB5, CREG2, CRIP3, CRISP3, CRTAC1, CRX, CRYBB3, CRYBG2, CRYM, CSDC2, CSE1L, CSK, CST6, CSTL1, CTAGE15, CTAGE4, CTAGE9, CTIF, CTSL, CTSW, CTTNBP2, CWH43, CXCL11, CXCL2, CXCL3, CXXC4, CYB561D2, CYB5R4, CYBB, CYCS, CYP19A1, CYP1B1, CYP21A2, CYP2A6, CYP2A7, CYSRT1, CYSTM1, CYTIP, DAGLA, DAZL, DBF4, DBR1, DCAF5, DCHS1, DCHS2, DCK, DCLRE1B, DCTPP1, DDAH1, DDIAS, DDIT4L, DDO, DDX18, DDX21, DEAF1, DEF8, DEGS2, DEK, DEPDC1, DEPDC1B, DEPTOR, DESI2, DET1, DGAT2, DGKA, DHRS11, DHRS9, DHX9, DIABLO, DIO1, DIRAS1, DIS3L2, DLD, DNA2, DNAI3, DNAJC10, DNAJC5B, DNAJC9, DNER, DNHD1, DOCK11, DOCK7, DOCK9, DOK2, DOP1B, DPEP2, DPF3, DPM1, DPY19L2, DRC10, DRC3, DRICH1, DSCC1, DTHD1, DTL, DTX1, DTX2, DUOXA2, DUSP1, DUSP10, DUSP28, DUSP5, DUT, DUXB, DYDC2, DYNLT4, E2F2, E2F7, ECHDC1, ECT2L, EDDM13, EDIL3, EDN3, EDNRB, EEF1A1, EFHD1, EFHD2, EFNB1, EID1, EID2B, EIF1AX, ELAPOR1, ELF3, ELN, ELOVL7, EMB, EMID1, EML5, EMP1, EMP3, ENDOU, ENGASE, ENHO, ENKUR, ENOSF1, ENPP3, ENPP6, ENTHD1, ENTREP1, EPB41L4A, EPGN, EPOP, EPS8L3, ERAP2, ERH, ERO1A, ERP27, ERV3-1, ESAM, ESR2, ETV4, EVC, EVI2A, EVI2B, EXOC3L4, EYA4, EZH1, F2RL1, F2RL2, F2RL3, FAAP24, FABP6, FADS1, FAM151A, FAM167A, FAM171A2, FAM174B, FAM180A, FAM217B, FAM222A, FAM229A, FAM246C, FAM25C, FAM3D, FAM43A, FAM78B, FAM89A, FANCI, FANCM, FAXC, FBXL16, FBXL18, FBXO39, FBXO5, FCER1A, FCER2, FCGBP, FEN1, FER1L6, FERMT3, FFAR2, FGF1, FGF7, FH, FHL5, FIGNL1, FIRRM, FLG, FLRT2, FLVCR2, FNDC8, FOLH1, FOLR1, FOSL2, FOXI2, FOXL1, FPR1, FPR2, FRAS1, FRG1, FRG2C, FRMD3, FRMPD3, FSCN1, FSHR, FSTL1, FUT3, FUT6, FUT8, FXYD5, FZD3, G0S2, GAB2, GABPA, GABRA2, GABRA4, GABRB2, GABRD, GABRE, GABRR1, GALC, GALE, GALNS, GALNT16, GALNT17, GALNT18, GALNT3, GALNT4, GALNT6, GARNL3, GARRE1, GAS2L3, GASK1A, GBP5, GCA, GCLM, GCNT7, GDAP1, GDAP1L1, GDF15, GDF7, GDI1, GDPD3, GEM, GEMIN2, GET1, GFOD2, GFRA2, GGA1, GGTA1, GHITM, GHRL, GIGYF1, GIMAP2, GIMAP7, GINS1, GINS2, GINS4, GJA1, GJB2, GJB4, GJD3, GK, GLA, GLB1L3, GLDN, GLI4, GLO1, GLRX, GLT1D1, GLTPD2, GMDS, GMNN, GMPR, GNA14, GNAT3, GNE, GNG3, GNGT2, GOLGA2, GOLGA6L10, GOLGA8R, GON7, GOT2, GP1BA, GPC3, GPD1, GPLD1, GPN3, GPR135, GPR137B, GPR155, GPR45, GPR50, GPR68, GPR85, GRB14, GRB7, GREM2, GRID1, GRIK3, GRIN1, GRM6, GRPEL2, GRXCR2, GSDME, GSTM5, GSTO1, GSTT4, GTF3C6, GTPBP8, GTSF1, GUCY2C, GYPC, GYS2, H1-3, H1-4, H2AC14, H2AC6, H2AC7, H2AZ1, H2BC13, H2BC15, H2BC18, H2BC21, H2BC26, H2BC4, H2BC8, H3-7, H3C11, H4C15, H4C6, H4C9, HACD3, HAGHL, HASPIN, HAT1, HAUS1, HAUS6, HAUS8, HAVCR2, HBD, HCCS, HCK, HCN2, HCN3, HCST, HECTD4, HEPH, HERC3, HERC5, HES6, HEXB, HHIPL1, HIF1A, HILPDA, HINT1, HIVEP3, HJURP, HLA-DQB2, HLA-DRA, HMGB1, HMGB2, HMGB3, HMGN2, HMGN4, HMOX1, HNRNPA1, HNRNPC, HNRNPCL1, HOMER2, HOPX, HOXC6, HPDL, HPS4, HRC, HRNR, HS3ST2, HS3ST6, HS6ST3, HSP90AA1, HSPA13, HSPA4L, HSPA8, HSPB9, HSPBP1, HSPD1, HSPH1, HTATIP2, HTR3B, HTR3C, HTR4, HTRA3, ID2, IDH1, IER3IP1, IFI27L2, IFITM1, IFNGR1, IFT38, IGF2BP2, IGFALS, IGFBP6, IGFBP7, IGFL4, IGSF11, IGSF6, IKBIP, IL10, IL10RB, IL12RB1, IL12RB2, IL17REL, IL1A, IL1RAPL1, IL1RN, IL20, IL20RA, IL22RA1, IL22RA2, IL31, IL34, IL36A, IL4I1, IL5, IL7, ILDR2, INHBA, INO80B, INPPL1, INSL3, INSYN1, IQCK, IRF5, ITGA4, ITGAE, ITGB3BP, ITIH4, ITM2C, ITPRID1, ITPRIPL1, ITSN1, IVL, JAZF1, JOSD2, JPH4, JRK, KANK1, KBTBD8, KCNB1, KCNC1, KCND1, KCNE5, KCNJ1, KCNJ11, KCNK12, KCNK15, KCNK17, KCNQ3, KCNQ4, KCNS1, KCNS3, KCTD19, KCTD4, KCTD7, KHDC4, KHDRBS3, KIAA0232, KIAA1614, KIF11, KIF12, KIF14, KIF15, KIF18A, KIF20A, KIF20B, KIF23, KIF25, KIF2C, KIF4A, KLB, KLC1, KLF12, KLF8, KLHL14, KLHL3, KLHL30, KLK1, KLK12, KLRB1, KLRG1, KNSTRN, KPNA7, KPRP, KRABD2, KRT13, KRT14, KRT2, KRT20, KRT3, KRT31, KRT32, KRT33A, KRT33B, KRT36, KRT4, KRT6B, KRT74, KRT77, KRTAP3-2, KSR1, KY, LACTB2, LAGE3, LAIR2, LAP3, LAPTM5, LCA5, LCN10, LCN2, LCP1, LDB3, LDHB, LDHC, LGALS1, LGALS2, LGALSL, LIF, LILRA6, LILRB1, LIMA1, LIMD2, LIME1, LIMS2, LIN7B, LIN9, LMBR1L, LMBRD2, LMNB1, LMNB2, LMNTD2, LMO1, LMOD1, LPCAT1, LPXN, LRCH4, LRIG1, LRMDA, LRR1, LRRC1, LRRC15, LRRC17, LRRC20, LRRC37A3, LRRC4B, LRRC56, LRRC75A, LRRC8B, LRRIQ1, LRRIQ3, LRRK2, LRRN2, LSM4, LSM5, LSM6, LTBP2, LTF, LTK, LUM, LUZP2, LY6G6F, LYAR, LYPD1, LYPD2, LYPD5, LYZ, MAB21L3, MACROD2, MAD2L2, MAFF, MAGOHB, MAK, MAMDC2, MAN2A2, MAP1S, MAP3K9, MAP7D2, MAPK10, MAPK8IP3, MAPRE1, MARCHF3, MARCKSL1, MASP2, MAT1A, MAT2B, MATK, MATN2, MATN3, MBD6, MC1R, MCM10, MCM4, MCM6, MCTP1, MCUB, ME1, ME2, MED30, MEGF11, MEI1, MEIOB, METTL24, MFNG, MICB, MIEF2, MIER1, MIGA1, MILR1, MINPP1, MIOX, MIS18A, MISFA, MISP, MIXL1, MKI67, MLXIP, MMAA, MMD, MMP1, MMP11, MMP19, MMP24OS, MMP3, MMS22L, MND1, MOGAT1, MOGAT2, MORN3, MPEG1, MPG, MPHOSPH6, MPL, MPLKIP, MPRIP, MRAP2, MRC2, MRGPRX2, MROH6, MRPL11, MRPL12, MRPL15, MRPL19, MRPL23, MRPL3, MRPL34, MRPL36, MRPL41, MRPL42, MRPL45, MRPL47, MRPL50, MRPS12, MRPS23, MRPS35, MRPS6, MSANTD1, MSN, MST1R, MT-ATP8, MT-CO3, MTARC1, MTFR2, MTHFD1L, MTHFD2, MTMR10, MTSS2, MUC1, MUC20, MUC22, MUC5B, MUC6, MVP, MXD1, MYBBP1A, MYEOV, MYH3, MYL3, MYL4, MYL5, MYLK3, MYO15A, MYO3A, MZB1, MZF1, MZT2A, NAA40, NADSYN1, NALF1, NAPA, NARS1, NARS2, NAT1, NATD1, NBEA, NBPF4, NCAPG, NCAPG2, NCAPH, NCCRP1, NCK1, NCKAP1L, NCKAP5, NCOA1, NCR3, NDC1, NDC80, NDRG4, NDUFA5, NDUFA7, NDUFA9, NDUFAB1, NDUFAF4, NDUFB5, NDUFB6, NDUFS3, NECTIN3, NEIL3, NEK2, NEK8, NEURL1, NEURL2, NEURL3, NEXMIF, NFKBIA, NFU1, NHERF4, NHLH2, NHS, NHSL1, NIBAN2, NIFK, NINL, NKAIN1, NKD1, NKX3-1, NLRP10, NLRP2, NMB, NME9, NMUR1, NNMT, NOL11, NOP2, NOVA2, NPEPPS, NPHP3, NPIPB12, NPM1, NPW, NQO1, NSG1, NT5C3A, NUCB2, NUDCD1, NUDT1, NUDT17, NUF2, NUP107, NUP133, NUP155, NUP37, NUP50, NUP62CL, NUTM2B, NUTM2G, NXNL2, NXPE3, NXT2, NYAP2, OAZ3, OBI1, OCA2, OCIAD2, ODC1, ODF4, OGDHL, OGN, OPTN, OR2A42, OR2W3, OR6C2, OR8G5, ORAI2, ORC1, OSBP2, OSBPL7, OSER1, OSGIN2, OSTM1, OTOP2, OTUD6B, OXGR1, OXNAD1, P2RX1, P2RX7, P2RY4, P2RY8, PABPC1, PAK5, PALMD, PANK3, PANX1, PAPPA, PAQR8, PARK7, PCDHB10, PCDHB2, PCNA, PCNX2, PCP4L1, PCSK9, PDE1A, PDE1C, PDE4D, PDE6A, PDE6C, PDGFRA, PDLIM2, PDPN, PEAK3, PECAM1, PEG3, PELI1, PET117, PEX39, PEX5L, PF4V1, PFDN2, PFKFB2, PFN4, PGAM5, PGAP3, PGAP6, PGBD1, PGLYRP4, PGRMC1, PHACTR1, PHETA1, PHF5A, PHGDH, PHKA2, PHLDB1, PHTF1, PHYHIP, PHYKPL, PI4K2A, PI4K2B, PIEZO1, PIGK, PIGX, PIK3C2G, PIK3R3, PILRB, PIM1, PINK1, PITPNC1, PITPNM2, PITX3, PJVK, PKD2L1, PKIA, PKNOX2, PLA2G2A, PLA2G2F, PLA2G4E, PLA2G4F, PLA2R1, PLAAT3, PLAC9, PLCB4, PLCD3, PLCD4, PLCL1, PLCXD1, PLCXD2, PLCZ1, PLEK, PLEKHA4, PLEKHA6, PLEKHF1, PLEKHG6, PLEKHG7, PLEKHH1, PLEKHM1, PLEKHN1, PLEKHO2, PLGLB1, PLGLB2, PLGRKT, PLIN1, PLIN3, PLIN4, PLK4, PLP1, PLPP4, PLRG1, PLXNA3, PMM1, PMP2, PMP22, PNLIPRP3, PNMA3, PNMA8A, PNMA8C, PNPLA2, PNPLA3, POFUT2, POLA1, POLD3, POLE2, POLE4, POLM, POLN, POLR1F, POLR2M, POLR3G, POLR3K, POMP, POU2AF1, POU2F3, POU6F1, PP2D1, PPDPF, PPIA, PPIH, PPIL1, PPL, PPM1H, PPM1J, PPOX, PPP1R13B, PPP1R15A, PPP1R27, PPP1R36, PPP2R2C, PPP4R4, PRDX3, PRELID2, PRG2, PRICKLE4, PRIM1, PRIM2, PRLR, PRNP, PROCR, PROM2, PROX1, PRPF40B, PRPS2, PRR5-ARHGAP8, PRR5L, PRRT1B, PRRT2, PRRT4, PRRX2, PSCA, PSD, PSMA3, PSMA4, PSMA5, PSMA7, PSMB1, PSMB2, PSMB3, PSMB4, PSMC1, PSMD12, PSME1, PSME2, PSORS1C1, PTER, PTH1R, PTH2R, PTK2B, PTK6, PTMA, PTPN3, PTPN7, PTPRM, PTPRN2, PTPRT, PTTG1, PVRIG, PXDNL, PYHIN1, PYROXD2, PZP, QPCT, QSOX1, RAB19, RAB20, RAB32, RAB34, RAB3IP, RAB44, RAB6B, RACGAP1, RAD18, RAD51, RAD9A, RADX, RALGDS, RALGPS1, RAN, RANBP1, RANBP9, RAPSN, RARRES1, RASAL1, RASIP1, RBL1, RBM11, RBM20, RBM4, RBMS3, RBPMS2, RCC1L, RCN1, RD3, RDH11, RECQL5, RELB, REN, RET, RFC5, RFFL, RGL2, RGN, RGS16, RGS4, RGSL1, RHBG, RHCE, RHCG, RILPL2, RIMBP3, RIMS2, RIOK3, RIPK2, RIPOR2, RIPPLY3, RMI2, RMND5A, RNASE2, RNASE6, RNASE7, RND1, RNF10, RNF103-CHMP3, RNF150, RNF168, RNF169, RNF180, RNF207, RNF215, RNF222, RNF223, RNLS, ROBO3, ROPN1L, ROR1, RORC, RPA3, RPF1, RPF2, RPL21, RPL22L1, RPL26L1, RPL34, RPL35A, RPL36A, RPP30, RPS26, RPS29, RPS6KA4, RPS6KA6, RPS6KB2, RPS6KL1, RPSA, RRAS2, RRH, RRM1, RRN3, RSL24D1, RSPH10B, RTN4IP1, RUBCN, RUMY1, RUMY2, RUVBL1, RWDD1, S100A12, S100A2, S100A5, S100A7, S100A8, S100A9, S1PR2, S1PR5, SAMD10, SAMD14, SAMD4B, SAMD5, SAP30, SARM1, SASH1, SASS6, SBSN, SCAND1, SCARF1, SCEL, SCG5, SCGB1A1, SCGB2A1, SCGB3A2, SCIMP, SCN2B, SCN8A, SCNN1B, SCNN1D, SCNN1G, SCUBE3, SDC2, SDF2L1, SDHA, SDHAF3, SDHB, SDK2, SDR39U1, SDR42E2, SDR9C7, SDSL, SEC14L6, SEC23A, SEC24C, SEL1L3, SELENOF, SELENOT, SELL, SEMA3A, SEMA4D, SEMA5A, SEMA6C, SEMG2, SEPTIN3, SERPINB13, SERPINB7, SERPIND1, SERTAD2, SERTAD4, SET, SFTA2, SFTPA2, SFTPD, SFXN1, SGK2, SGMS2, SGO1, SGSM1, SGSM2, SGTA, SH2D3A, SH3BGRL2, SH3D19, SH3GL3, SH3RF1, SH3TC2, SHANK3, SHH, SHISA8, SHOC1, SHQ1, SHROOM1, SHROOM3, SIGLEC12, SIGLEC14, SIGLEC7, SIM2, SIT1, SKA3, SKIDA1, SLBP, SLC10A4, SLC13A4, SLC13A5, SLC14A2, SLC16A10, SLC16A12, SLC16A14, SLC16A3, SLC16A6, SLC1A1, SLC22A15, SLC22A16, SLC22A25, SLC22A9, SLC25A24, SLC25A26, SLC25A27, SLC25A45, SLC25A48, SLC25A5, SLC27A6, SLC28A1, SLC30A2, SLC34A1, SLC34A2, SLC35F1, SLC35G1, SLC37A2, SLC38A4, SLC39A3, SLC39A5, SLC39A6, SLC45A3, SLC46A2, SLC47A2, SLC49A3, SLC4A1, SLC4A8, SLC5A11, SLC5A5, SLC5A8, SLC6A1, SLC6A11, SLC6A16, SLC7A5, SLC9B2, SLCO2B1, SLF1, SLFN11, SLFN12, SLFNL1, SLIT2, SLIT3, SLURP1, SLURP2, SLX1B, SMAGP, SMCO4, SMIM1, SMIM10L2A, SMIM20, SMIM5, SMN1, SMPDL3B, SNAPC2, SNRPB2, SNRPD1, SNRPE, SNRPF, SNRPG, SNTG2, SNX10, SNX24, SNX32, SNX8, SOSTDC1, SOX1, SOX12, SPAAR, SPACA9, SPAG1, SPAG5, SPATA25, SPATA46, SPC24, SPC25, SPCS3, SPDL1, SPDYE17, SPDYE21, SPDYE5, SPDYE6, SPECC1, SPESP1, SPINK5, SPINK6, SPINT1, SPIRE1, SPNS2, SPR, SPRR2A, SPRR2D, SPRR2F, SPRR2G, SPRY1, SPTB, SPTBN1, SPTBN4, SPTLC3, SPX, SQLE, SRCIN1, SRD5A1, SRGAP1, SRP9, SRPK3, SRPX2, SRSF12, SSH3, SSR1, SSTR4, SSTR5, ST18, ST6GAL1, ST6GAL2, ST6GALNAC1, STARD13, STARD4, STBD1, STC2, STEAP1, STEAP1B, STH, STIL, STIMATE-MUSTN1, STK26, STK32A, STMN1, STMN2, STN1, STOML2, STPG4, STRIP2, STUM, SUB1, SUCO, SUGCT, SULF1, SULT1A2, SULT1B1, SULT1C3, SUMO4, SYCE1L, SYCE2, SYCE3, SYCN, SYN1, SYNE4, SYNGAP1, SYT1, SYT15, SZT2, TAB3, TAC3, TAF1C, TAL1, TARS3, TBC1D1, TBC1D3C, TBC1D3E, TBC1D3F, TBC1D3I, TBKBP1, TBX10, TCAP, TCEAL9, TCF23, TCF4, TCF7L1, TDP2, TDRD10, TEAD4, TEC, TEDC2, TEDDM1, TENM1, TENM4, TESC, TEX101, TEX38, TEX52, TFAM, TFF3, TGM2, TGM7, THAP1, THAP12, THBS1, THRSP, THY1, TICAM1, TIGAR, TIMM10, TIMM17A, TIMP2, TIMP3, TIPE3, TIPIN, TJAP1, TJP2, TLCD4-RWDD3, TLR1, TM6SF2, TMA16, TMED5, TMEM106C, TMEM120B, TMEM121, TMEM126B, TMEM135, TMEM14A, TMEM160, TMEM190, TMEM222, TMEM223, TMEM225B, TMEM229B, TMEM240, TMEM26, TMEM271, TMEM33, TMEM35A, TMEM38B, TMEM40, TMEM45A, TMEM52, TMEM74, TMEM74B, TMEM79, TMEM80, TMEM86A, TMEM8B, TMEM9B, TMOD1, TMPO, TMPRSS12, TMSB4X, TMX1, TNFRSF10A, TNFRSF17, TNFRSF1B, TNFRSF8, TNFRSF9, TNFSF11, TNIP1, TNNC1, TNS1, TNS2, TNXB, TOB1, TOM1, TOM1L2, TOP3B, TP53BP2, TP53INP2, TPCN1, TPSG1, TPX2, TRAM1, TRAPPC3L, TRAT1, TREH, TREM2, TRIB3, TRIL, TRIM2, TRIM21, TRIM3, TRIM56, TRIP13, TRMT10C, TRPA1, TRPC6, TRPM1, TRUB1, TSC2, TSC22D2, TSFM, TSGA10IP, TSLIG3B, TSPAN10, TSPAN12, TSPAN15, TSPAN16, TSPAN32, TSPAN7, TSPYL5, TSSK4, TTBK1, TTC22, TTC39B, TTK, TTLL2, TTLL9, TUBA1B, TUBA3D, TUBG2, TUBGCP6, TUFT1, TULP1, TUSC1, TUSC3, TVP23A, TXK, TXN, TXNDC12, TXNDC8, UACA, UBALD1, UBAP1, UBASH3B, UBE2C, UBE2S, UBE2T, UBL3, UBR1, UFL1, UGT1A1, UGT1A4, UGT1A9, UGT2B28, ULBP2, ULK1, ULK3, UMAD1, UMODL1, UNC13B, UNC13C, UNC13D, UNC5A, UNC5C, UNC5CL, UNC79, UNC93A, UNKL, UPK1A, UPK2, UPK3B, UQCRC2, UQCRQ, USHBP1, USP18, UTP20, UVSSA, VAMP1, VAMP2, VAT1L, VAV1, VIPR2, VMO1, VOPP1, VPS37B, VRK1, VRK2, VSIG10, VSIG2, VSNL1, VWA3A, WASF3, WDHD1, WDR26, WDR27, WDR36, WDR76, WDR88, WDR91, WEE2, WFDC2, WFDC3, WFIKKN2, WHRN, WIPF1, WNK1, WNT3, WNT4, WNT6, WNT9A, WNT9B, WWC1, WWTR1, XCR1, XKR5, XRCC4, XRN2, XYLT1, YBX2, YIF1B, YJU2B, YOD1, YPEL3, YPEL4, ZACN, ZBTB16, ZBTB41, ZBTB48, ZBTB6, ZDHHC15, ZFAND5, ZFP28, ZFP36, ZFTRAF1, ZFYVE19, ZIK1, ZIM2, ZMIZ2, ZMPSTE24, ZNF154, ZNF160, ZNF169, ZNF185, ZNF20, ZNF212, ZNF251, ZNF254, ZNF267, ZNF274, ZNF337, ZNF367, ZNF425, ZNF433, ZNF462, ZNF471, ZNF540, ZNF550, ZNF560, ZNF57, ZNF606, ZNF648, ZNF670, ZNF676, ZNF682, ZNF695, ZNF724, ZNF727, ZNF775, ZNF793, ZNF814, ZNF846, ZNF860, ZNF875, ZNG1A, ZNRF1, ZSCAN23, ZSWIM6, ZSWIM8, ZWILCH, ZWINT

Column: jciinsight-10-178595-s252.xlsx-S11A_PPI-R_EoE-PPI-responsive_DEGs_in_PPI-R_EoE_n_1649
Genes (1601): A4GALT, AADAC, AADAT, ABCA12, ABCC3, ABCG2, ABHD12B, ABHD4, ABLIM3, ABTB2, ACAA2, ACADL, ACE, ACOT4, ACP4, ACSL4, ACSL5, ACVR1C, ADAM11, ADAM12, ADAM21, ADAM28, ADAM8, ADAMDEC1, ADAMTS1, ADAMTS13, ADAMTS15, ADAMTS17, ADAMTSL4, ADCY2, ADGRB1, ADGRE1, ADGRE2, ADGRE3, ADGRG3, ADHFE1, ADM, ADM2, ADORA3, ADRA2A, AFF2, AGR2, AGR3, AGTRAP, AIF1L, AIM2, AK8, AKAP12, AKAP5, AKNAD1, AKR1B15, ALDH16A1, ALDH8A1, ALK, ALKAL1, ALKAL2, ALPI, AMBP, AMOTL1, AMT, ANGPTL1, ANGPTL2, ANKRD23, ANKRD31, ANKRD36B, ANKRD37, ANKRD6, ANKRD65, ANKS1B, ANKS4B, ANLN, ANO1, ANTXR2, AOAH, APOA1, APOA4, APOC3, APOL2, APOL3, APOL6, AQP3, AR, ARHGAP25, ARHGAP27, ARHGAP44, ARHGDIG, ARHGEF25, ARHGEF37, ARHGEF4, ARHGEF6, ARL11, ARL16, ARL4A, ARL5B, ARMC12, ARMCX3, ARR3, ARRDC4, ART5, ASF1B, ASGR1, ASIC1, ASPDH, ASS1, ATAT1, ATP11C, ATP1B2, ATP2A3, ATP4A, ATP5MF-PTCD1, ATP6V0D2, ATP8A1, ATP8B1, AVPR1B, B2M, B3GALT2, B3GAT2, B9D1, BAIAP2L2, BAIAP3, BAK1, BATF, BCL11B, BCL2L2-PABPN1, BCO2, BDNF, BEAN1, BEND7, BEST2, BEST4, BEX1, BEX4, BFSP1, BGLAP, BGN, BICDL2, BLM, BMX, BNIP3, BNIPL, BOC, BORCS8, BORCS8-MEF2B, BPNT1, BRCA2, BRICD5, BRINP1, BRSK2, BSN, BTG1, BTK, C12orf56, C12orf75, C16orf54, C17orf107, C17orf114, C1QA, C1QB, C1QC, C1QTNF1, C1QTNF9B, C1orf74, C2, C2CD2L, C2CD4C, C2orf72, C2orf81, C3AR1, C6orf141, C8orf74, C9, C9orf40, CA2, CACNA1F, CACNB4, CADM1, CADPS, CADPS2, CALB2, CALCR, CALHM1, CALML3, CAMK1D, CAP2, CAPN14, CARD18, CARNS1, CASP14, CASP7, CASQ2, CATSPER1, CATSPER3, CATSPERB, CAVIN2, CBARP, CBR3, CC2D2A, CCBE1, CCDC148, CCDC158, CCDC159, CCDC170, CCDC190, CCDC34, CCDC68, CCDC69, CCDC71L, CCL13, CCL18, CCL23, CCN2, CCN3, CCNA2, CCNI2, CCNYL1, CCR1, CCR3, CCRL2, CCSER1, CD101, CD14, CD163, CD163L1, CD164L2, CD180, CD207, CD209, CD226, CD28, CD300C, CD300LB, CD300LF, CD40, CD44, CD69, CD7, CD84, CD8B, CDC42EP5, CDCA2, CDH3, CDH4, CDK1, CDK14, CDK15, CDK20, CDKL2, CDKN1C, CEACAM16, CEACAM19, CEBPD, CEBPE, CECR2, CEL, CELA2B, CELF5, CENPN, CENPV, CEP72, CERS6, CFAP46, CFAP65, CFAP70, CFAP74, CFAP91, CFB, CFH, CFI, CFP, CFTR, CH25H, CHAD, CHD5, CHL1, CHRNA2, CHRNA9, CHST13, CHST15, CHST2, CHST7, CHST9, CIDEC, CILP, CIMAP1B, CISH, CKMT2, CKS1B, CKS2, CLC, CLDN1, CLDN23, CLDN24, CLDND2, CLEC2B, CLEC3B, CLEC4F, CLEC4G, CLNK, CLSPN, CLSTN2, CLTCL1, CLU, CLVS1, CMA1, CMKLR1, CMPK2, CMYA5, CNIH3, CNR2, CNRIP1, CNTN4, COL16A1, COL4A3, COL4A4, COL4A5, COL4A6, COL6A5, COL6A6, COL8A2, COTL1, COX4I2, COX7A1, COXFA4L2, CP, CPA6, CPLX2, CPM, CPT1C, CRB2, CRB3, CREB3L1, CREB3L3, CRHR2, CRIP2, CRLF1, CRMP1, CRNN, CRYAB, CRYBB1, CSF1, CSF2RB, CSMD1, CSNK1E, CSTA, CSTB, CTAGE8, CTLA4, CTNNA3, CTNNAL1, CTNNBIP1, CTSD, CTSE, CTSS, CXADR, CXCL1, CXCL14, CXCL16, CXCL8, CXCR3, CXCR4, CYP11A1, CYP26B1, CYP2C19, CYP2C8, CYP2E1, CYP2S1, CYP2W1, CYP46A1, CYP4X1, CYP7B1, DACH1, DAPL1, DCDC2B, DCPH1, DDX25, DDX60, DDX60L, DEFB4A, DENND2A, DENND4A, DENND4C, DENND6A, DHFR, DHRS1, DIAPH3, DIPK1A, DIPK1B, DKK2, DLEC1, DLG4, DLGAP1, DLGAP2, DLGAP5, DLL4, DMD, DMPK, DNAAF1, DNAAF3, DNAAF8, DNAH10, DNAH2, DNAI4, DNM1, DOC2A, DOCK3, DPP4, DPPA4, DPY19L1, DPYD, DRC4, DSC1, DSE, DSG4, DTX3L, DUSP14, DYNLRB2, DYNLT5, DZIP1, ECM1, ECT2, EDAR, EDN2, EDNRA, EEF1A2, EEPD1, EFCAB12, EFCAB13, EFNA5, EFR3B, EGFL6, EGLN3, EHD2, EIF2AK2, EIF3C, ELAVL2, ELOVL5, ELP1, EMC6, EMILIN1, EMILIN2, EMILIN3, EML1, ENC1, ENO3, ENTPD2, ENTPD8, ENTREP2, EPAS1, EPB41L3, EPCAM, EPHA10, EPHA4, EPHA6, EPHB1, EPPK1, EPS8L1, EPS8L2, EPSTI1, EPX, ERAP1, ERCC6L, ERI1, ERICH5, ERVW-1, ESCO2, ESYT3, ETNK2, ETV7, EXO1, F13A1, F3, FA2H, FABP12, FABP3, FADS3, FADS6, FAIM2, FAM110B, FAM111B, FAM124B, FAM131B, FAM135B, FAM184B, FAM20A, FAM219B, FAM228B, FAM229B, FAM240C, FAM25G, FAM86B2, FANCB, FAP, FAS, FBXO10, FBXO6, FCER1G, FCGR3A, FCRLB, FER1L5, FETUB, FFAR3, FGF12, FGF9, FGFBP3, FGFR1, FGL2, FHIT, FHOD3, FIBIN, FITM1, FJX1, FKBP10, FLG2, FMO1, FMO2, FNDC4, FNDC5, FOXA1, FOXD1, FOXE1, FOXQ1, FOXS1, FPR3, FRMPD1, FSCN2, FSCN3, FTCDNL1, FTH1, FUOM, FXYD6, FYB1, FYB2, FZD1, FZD10, GABRP, GAD1, GADD45G, GALNT5, GALR3, GALT, GAMT, GAPT, GATA1, GATA2, GATA3, GBP1, GBP2, GBP3, GBP4, GCH1, GCK, GCNT1, GCNT2, GCNT3, GCNT4, GCSAML, GDPD1, GDPGP1, GEMIN7, GFI1, GFI1B, GFRA3, GGACT, GGH, GGT5, GHR, GIPC2, GJA5, GJB1, GLCCI1, GLI2, GMCL2, GMFB, GMFG, GNG10, GNG7, GOLM2, GOLT1A, GPAT2, GPAT3, GPR143, GPR15, GPR153, GPR160, GPR162, GPR17, GPR173, GPR174, GPR183, GPR19, GPR34, GPR39, GPR42, GPR65, GPR82, GPRASP1, GPRC5B, GPRC5D, GPRIN1, GPX3, GRAP2, GREM1, GRIP2, GRK3, GRK5, GSTA2, GSTM3, GTPBP2, GUCA1B, GXYLT2, GZMA, GZMB, H1-2, H2AC8, H2AX, H2BC6, H2BC7, H3C6, H4C12, H6PD, HAPLN3, HAS2, HAS3, HBA2, HBB, HDAC9, HDC, HDX, HEG1, HELZ2, HEPHL1, HES2, HEYL, HID1, HIGD1B, HINT2, HK3, HLA-A, HLA-B, HLA-C, HLA-F, HLF, HMCN2, HMGCS2, HMMR, HNF4A, HNF4G, HNMT, HOGA1, HOXA10, HOXA4, HOXC4, HPGD, HPGDS, HPX, HRG, HRH1, HRH2, HRH4, HRK, HS3ST1, HS3ST3A1, HSD17B11, HSPA2, HSPB6, HTR1F, HTR2B, HTR3A, HUNK, ICAM5, ID3, IDO2, IFFO2, IFI16, IFI35, IFI44, IFI44L, IFIH1, IFIT1, IFIT2, IFIT3, IFIT5, IFITM3, IFRD1, IGF1, IGFBP3, IGFL1, IGSF9B, IHH, IHO1, IKZF1, IKZF3, IL11, IL11RA, IL12A, IL13, IL13RA2, IL15, IL15RA, IL17RB, IL18, IL18R1, IL24, IL26, IL27RA, IL2RA, IL31RA, IL33, IL36R, IL36RN, IL38, IL5RA, IL7R, IL9R, INHA, INSIG1, IQGAP2, IRF1, IRX3, IRX6, ISM1, ISM2, ITGA10, ITGA9, ITGAM, ITGAV, ITIH2, ITK, ITM2A, ITPKA, JAKMIP2, JCHAIN, JMJD7, JSRP1, KANK4, KAT2A, KATNBL1, KBTBD12, KCNA2, KCND3, KCNE3, KCNH2, KCNIP4, KCNJ16, KCNJ2, KCNJ5, KCNK3, KCNRG, KCNT2, KCP, KCTD12, KCTD8, KDR, KIAA0513, KIAA1143, KIF21B, KIF5A, KIR2DL4, KISS1R, KIT, KITLG, KLHDC7B, KLHL5, KLHL6, KLK10, KLK14, KLK7, KLRD1, KNL1, KPNA2, KRT222, KRT23, KRT35, KRT37, KRT40, KRT6A, KRT6C, KRT7, KRT76, KRT78, KRTAP1-1, KRTAP5-10, KRTAP5-9, LAIR1, LAMB3, LAMB4, LAMC3, LAMP3, LARGE2, LARP6, LAX1, LBH, LBHD1, LCP2, LDLRAD1, LDLRAD2, LGALS12, LGI3, LGR6, LHFPL2, LHFPL6, LHX4, LIFR, LILRB2, LILRB4, LIN7C, LIPA, LIPG, LIPI, LITAF, LMO3, LONRF2, LONRF3, LOX, LOXL4, LPAR4, LPIN1, LRGUK, LRP12, LRRC14, LRRC25, LRRC31, LRRC55, LRRC7, LRRC75B, LRRC8A, LRRC8D, LRRIQ4, LTA4H, LTB4R2, LTC4S, LURAP1L, LY75, LY96, LYL1, LYLDT1, LYNX1, LYPD6, LYPD6B, MACO1, MAD2L1, MAFA, MAG, MAGEA11, MAGEA8, MAN1A1, MAN2A1, MAN2C1, MAOA, MAP1LC3A, MAP2K6, MAPK3, MAPK8IP2, MAPT, MASP1, MB, MBNL2, MBOAT4, MC5R, MCIDAS, MDK, MECOM, MELK, MEOX1, MEOX2, MEP1B, MERTK, MFAP3L, MFHAS1, MFSD6L, MGAT3, MGLL, MGST1, MICAL1, MKX, MLC1, MLXIPL, MMP10, MMP12, MMP14, MMP25, MMP28, MMP9, MMRN1, MOK, MORN4, MPP3, MPP7, MRC1, MRLN, MS4A2, MS4A3, MS4A4A, MSANTD2, MSC, MSI1, MSLN, MSMB, MSRB1, MT1A, MT1B, MT1E, MT1F, MT1G, MT1H, MT1M, MT2A, MTERF4, MTMR6, MTUS2, MUC16, MUC21, MUC3A, MUC4, MUCL3, MX1, MYB, MYBL2, MYBPC3, MYH13, MYH16, MYO1B, MYO1H, MYO3B, MYRF, MYRFL, MYZAP, MZT1, NAGK, NAP1L2, NAV1, NAV3, NBEAL1, NBPF3, NCF1, NCF2, NCOA7, NECAB1, NEDD1, NEK6, NETO2, NFATC2, NFE2, NFE2L3, NFIL3, NFKBIE, NGEF, NHEJ1, NHERF2, NHLH1, NHLRC4, NICOL1, NKD2, NKG7, NKPD1, NKX3-2, NLRP1, NLRP9, NMI, NNT, NODAL, NOSTRIN, NOTCH2NLR, NOTCH4, NOXA1, NPAS2, NPC1L1, NPEPL1, NPIPA3, NPIPA5, NPIPB13, NPPA, NPR1, NPR2, NPY1R, NR1D1, NR2E3, NRG2, NRG4, NRIP2, NRP2, NTN1, NTN5, NTRK1, NTRK2, NUDT11, NUP210, NUP214, NUPR2, NXN, NXPH4, NYAP1, OAS2, OAS3, OASL, OBSCN, ODAD1, ODAD3, ODAD4, OGFRL1, OLFML2A, OLFML2B, OLIG2, OLR1, OR10AD1, OR13A1, OR14L1, OR2A1, OR2A7, OR2I1, OR8G3, ORAI1, OSBPL6, OSM, OSMR, OVCH2, OVGP1, P2RY1, P2RY10, P2RY11, P2RY14, P2RY6, PABPC3, PABPC4L, PAMR1, PARD6A, PARP14, PARP8, PARP9, PBK, PCBP1, PCCA, PCDHB4, PCDHB5, PCDHGB3, PCDHGC4, PCDHGC5, PCGF6, PCLAF, PCSK5, PDCD1LG2, PDE10A, PDE2A, PDE3B, PDE6G, PDIA2, PDLIM3, PDZD4, PDZK1IP1, PDZRN4, PEA15, PEAR1, PEG10, PENK, PER1, PFKFB3, PFN2, PGBD5, PGM2L1, PHACTR2, PHC1, PHLDB2, PIANP, PIH1D2, PIK3AP1, PIK3CG, PIK3R2, PIP5KL1, PITX2, PKIB, PKMYT1, PKP2, PLA2G3, PLA2G7, PLAAT4, PLAAT5, PLAC8, PLAGL1, PLAT, PLAUR, PLB1, PLEKHB1, PLK3, PLN, PLOD2, PLSCR4, PLXDC1, PMFBP1, PNPLA1, POC1B, POMC, POMK, PORCN, PPARGC1A, PPP1R14A, PPP1R1B, PPP1R3E, PPP1R3G, PRAP1, PRELID3A, PRICKLE2, PRIMA1, PRKD1, PRODH, PROM1, PRPF3, PRR11, PRR19, PRR33, PRR35, PRR36, PRRG3, PRRG4, PRRT1, PRSS21, PRSS38, PRTFDC1, PSMB10, PSMB8, PSMB9, PSORS1C2, PSTPIP2, PTCD1, PTCHD4, PTGDR2, PTGER2, PTGES, PTGES3L, PTGIS, PTPRC, PTPRQ, PUDP, PXDC1, PXYLP1, QRFPR, RAB17, RAB23, RAB26, RAB31, RAB33A, RAB37, RAB3C, RAB8B, RABGEF1, RAC2, RAD51AP1, RAI14, RAMP1, RANBP17, RANBP3L, RAP1GAP, RAPGEF4, RARB, RASGEF1B, RASGRP1, RASGRP4, RASL11A, RASL11B, RASSF9, RBM10, RBM38, RBM6, RBP1, RBP7, RDH10, RECQL4, REDIC1, REELD1, REG1A, REL, RENBP, RERG, RFC3, RFK, RGCC, RGL3, RGS1, RGS13, RGS17, RGS18, RGS19, RGS2, RGS20, RHOF, RHOH, RIF1, RIGI, RIMBP2, RNASE1, RNF182, RNF224, RNFT2, ROBO1, ROBO4, RORB, RPGRIP1, RPTN, RRM2, RSAD2, RSKR, RSPO4, RTN4R, RTN4RL2, RTP4, RUBCNL, RUMY4, RUSC2, S100A3, S100A7A, S100G, SAA1, SAA2, SAMD11, SAMD12, SARDH, SASH3, SAV1, SBSPON, SCCPDH, SCIN, SCN2A, SDK1, SEC14L3, SEC62, SECTM1, SEMA3C, SEMA6B, SEPTIN4, SERF1A, SERHL2, SERINC2, SERINC5, SERPINA1, SERPINA10, SERPINB10, SERPINB4, SERPINE2, SESN2, SETD6, SEZ6L2, SFRP1, SGK1, SGMS1, SGO2, SH2D1A, SH2D1B, SH3BP5, SH3GLB2, SH3PXD2B, SH3RF3, SHANK1, SHC4, SHCBP1, SHD, SHISA9, SHROOM4, SIAH3, SIDT1, SIGLEC10, SIGLEC8, SIRAL1, SIRAL2, SIRPB1, SIRT7, SIX1, SIX2, SIX4, SKA1, SKAP1, SLAMF1, SLC10A1, SLC14A1, SLC15A1, SLC16A7, SLC16A8, SLC18A2, SLC1A2, SLC1A5, SLC23A1, SLC24A3, SLC25A34, SLC27A2, SLC28A3, SLC2A10, SLC2A11, SLC2A3, SLC2A5, SLC2A6, SLC30A1, SLC30A10, SLC35G6, SLC38A3, SLC39A8, SLC43A2, SLC45A1, SLC45A4, SLC49A4, SLC4A9, SLC5A3, SLC68A1, SLC6A14, SLC6A15, SLC6A4, SLC6A8, SLC7A7, SLC8A3, SLC9A3, SLCO3A1, SLCO4A1, SLCO4C1, SLFN5, SLITRK4, SLITRK5, SLN, SMAD1, SMAD5, SMAD9, SMARCD3, SMC1B, SMC2, SMN2, SMOX, SMTNL2, SNCG, SNORC, SNPH, SNX21, SNX31, SNX9, SOAT1, SOCS3, SORCS2, SOWAHA, SOX10, SOX4, SP4, SPACDR, SPAG8, SPATA31H1, SPATC1, SPEF1, SPEF2, SPIC, SPINK7, SPINK8, SPMIP1, SPMIP6, SPON1, SPP1, SPPL2A, SPRED3, SPRR3, SPRR5, SPSB3, SREBF1, SRGN, SRRM5, SRSF5, SSTR1, ST8SIA4, ST8SIA6, STAB1, STAP1, STARD9, STAT1, STING1, STK17B, STK33, STOM, STPG2, STRADB, STXBP1, SULT1C4, SULT2B1, SUSD2, SV2C, SYN3, SYNGR3, SYNPO, SYNPO2, SYT10, SYT11, SYT16, SYT17, SYT7, SYT8, TAC4, TAF1L, TAMALIN, TAP1, TAPBP, TAS1R2, TAS1R3, TAS2R31, TBC1D3, TCAF1, TCF15, TCIRG1, TCN2, TCP11L2, TEKT2, TEN1, TENM3, TENT5A, TENT5C, TERT, TESPA1, TEX22, TFAP2B, TFEC, TFPI, TFRC, TGM6, TH, THBD, THEMIS, THSD7B, TIGD7, TIGIT, TIMP1, TIPE1, TK1, TLCD5, TLE6, TLL1, TLR2, TLR3, TLR4, TLR8, TM4SF4, TMC2, TMC5, TMCC3, TMED7, TMEM106B, TMEM176A, TMEM176B, TMEM184A, TMEM217, TMEM273, TMEM278, TMEM37, TMEM63C, TMEM70, TMEM71, TMEM92, TMEM98, TMIE, TMIGD3, TMPRSS11A, TMPRSS15, TMPRSS4, TMPRSS9, TMT1B, TMTC3, TNFAIP2, TNFRSF18, TNFRSF4, TNFSF12, TNFSF13, TNFSF18, TNIP3, TNN, TNNC2, TNNI1, TNNT3, TNS4, TOP2A, TP53AIP1, TP53I3, TPK1, TPO, TPPP, TPSD1, TRABD2B, TRAFD1, TRAM1L1, TRANK1, TREML2, TREX2, TRIM17, TRIM22, TRIM58, TRIM61, TRIM66, TRIM67, TRIM69, TRIP10, TRMT1L, TRO, TRPC1, TRPC4, TRPV1, TSLP, TSPAN1, TSPAN3, TSPOAP1, TSSK6, TTC21A, TTC23L, TTC4, TTC9, TTPA, TTYH3, TUB, TUBA1A, TUBA4B, TUBB2A, TWSG1, TYMP, TYROBP, UBE2D4, UBE2L6, UBE2Q2, UBQLNL, UBXN11, UCN, UCP2, UGT2B11, UGT2B17, UHMK1, UHRF1, UNC80, UNC93B1, UPK1B, UPP1, USH1G, USP13, UTS2, VAMP5, VCAM1, VDR, VIPR1, VIT, VN1R1, VPS13C, VPS37D, VSIG4, VSIG8, VSTM1, VSTM2L, VWA1, VWA2, VWA5A, VWC2, WDR17, WDR49, WDR72, WFDC1, WFDC5, WNK4, WNT1, WNT2B, WT1, XPR1, ZBED2, ZC2HC1A, ZC2HC1C, ZC3H12A, ZEB2, ZFHX4, ZFP2, ZNF10, ZNF101, ZNF135, ZNF208, ZNF219, ZNF233, ZNF239, ZNF345, ZNF365, ZNF382, ZNF404, ZNF410, ZNF415, ZNF416, ZNF418, ZNF419, ZNF426, ZNF430, ZNF439, ZNF469, ZNF474, ZNF492, ZNF493, ZNF519, ZNF528, ZNF555, ZNF610, ZNF662, ZNF667, ZNF714, ZNF730, ZNF841, ZNF878, ZNF92, ZNFX1, ZSCAN18, ZSWIM5, ZXDA, ZYG11A
